Paper: PMC12115552
Source: Rummagene, which extracts columns of genes from supplementary tables. Genes are given as human symbols even where the study used another organism, and not in the table's order.

Column: toxins-17-00217.nxml-Table_1-Gene
Genes (14): B3GNT2, B4GALT1, CHST1, CHST15, CHSY1, EXT1, HAS1, HEXA, HEXB, RPL19, SULF1, SULF2, XYLT1, XYLT2
